Paper: PMC13756445
Source: Rummagene, which extracts columns of genes from supplementary tables. Genes are given as human symbols even where the study used another organism, and not in the table's order.

Column: v1.xml-Table_1-Gene
Genes (8): COL5A1, VCAN, TGFB3, THBS1, TPM1, PKM, ITGAV, MFGE8
